Paper: PMC4740793
Gene lists read by software from the paper's tables and supplementary files (Rummagene). Names were converted to human gene symbols, whatever the organism studied; row order is not kept.

Column: srep20441.nxml--Gene_symbol
Caption: AKT1 target. Garnett’s results provide a partial cross-validation of our predictions, as shown in **Table 6**  Genes on the left were independently identified as factors in metformin sensitivity in cancer via the attribute indicated in the central columnBRCA1BLMAKT1IL2MAP2K2, MAP2K6, MAPKAPK2, MAPK14, MAP3K5, MAPK1RBM5RPS6, RPS16UBE2I
Genes (6): MAP2K2, AKT1, CDK7, MAPK14, EGFR, SGK1

Column: srep20441.nxml--Root
Genes (21): SGK1, MAP2K2, PRKAB1, VAV1, AKT1, CDK7, PDK2, SEMA7A, NOS3, CLPP, BPHL, TIAM1, PREP, RFC1, FAP, EGFR, MMAA, MAPK14, IL12B, PLA2G4A, LIPF

Column: srep20441.nxml--Critical_genes
Genes (13): INS-IGF2, CASP3, SF3A2, DKC1, HNRNPK, POLR2H, RPL11, CDK5, MDM2, SP1, BUB1, BRCA1, BIRC5

Column: srep20441.nxml--Gene
Genes (14): CDK5, SF3A2, HDAC1, POLR2H, CXCL8, MDM2, STAT3, JUN, RAC1, BRCA1, BIRC5, FOS, CTNNB1, CREBBP

Column: srep20441.nxml--EN-identified_gene
Genes (8): RBM15, BRCA1, RPS6KC1, IL2RG, UBE2G1, BLM, MAP4K3, AKT3

Column: srep20441.nxml--Putative_target_s_or_gene_s_from_sub-network
Genes (6): UBE2I, AKT1, BLM, RBM5, IL2, BRCA1
